Paper: PMC3953017
Gene lists read by software from the paper's tables and supplementary files (Rummagene). Names were converted to human gene symbols, whatever the organism studied; row order is not kept.

Column: pgen.1004229.s025.xls-Sheet1-Gene
Caption: were nominally associated (P< = 0.05; Figure S8; Tables S9, S10, S11, S12, S13, **S14**)  Result from rareFBAT burden test analysis of 66 genes under the 18p11 linkage peak. Exonic missense and eSNP variants were included in the test for each gene.(XLS)  Click here for additional data file
Genes (60): MIMS1 RIOK3 PPP4R1 ANKRD30B MPPE1 ANKRD12 LAMA3 NDUFV2 SEH1L HRH4 MTCL1 MC2R GREB1L ZNF519 CEP76 GNAL MIB1 AFG3L2 RAB31 CABLES1 PIEZO2 TWSG1 KCTD1 TTC39C PRELID3A ZNF521 TUBB6 RAB12 ANKRD29 ANKRD62 ROCK1 NAPG RMC1 CHST9 PSMA8 TAF4B AQP4 RBBP8 TXNDC2 RNMT IMPA2 PSMG2 CDH2 ESCO1 IMPACT CIDEA SLC35D4 PTPN2 CTAGE1 CEP192 APCDD1 PTPRM OSBPL1A CABYR VAPA SNRPD1 CHMP1B NPC1 LDLRAD4 MC5R

Column: pgen.1004229.s024.xls-Sheet1-Gene
Caption: peaks were nominally associated (P< = 0.05; Figure S8; Tables S9, S10, S11, S12, **S13**)  Result from rareFBAT burden test analysis of 98 genes under the 16p13 linkage peak. Exonic missense and eSNP variants were included in the test for each gene.(XLS)  Click here for additional data file
Genes (90): BMERB1 NDUFAB1 CDR2 PRKCB LITAF IQCK ARL6IP1 TXNDC11 ACSM1 CHP2 SNX29 ZP2 DNAH3 ABCC6 TMC5 ZC3H7A DEXI LOC400499 PLK1 GDE1 EEF2K GP2 EMP2 LCMT1 ERN2 ERCC4 PDILT ERI2 PALB2 ANKS4B DCTN5 CPPED1 ACSM2B CLEC19A PRM1 IGSF6 MYH11 USP31 XYLT1 SMG1 CACNG3 UMOD GGA2 SNN ITPRIPL2 MRTFB PDXDC1 SYT17 SCNN1G KNOP1 ACSM2A HS3ST2 CLEC16A CEP20 RSL1D1 PLA2G10 ACSM5 LDAF1 UBFD1 MARF1 COQ7 TNFRSF17 CRYM ABCC1 GSPT1 LYRM1 GPRC5B RBBP6 PRM3 ACSM3 VWA3A COG7 RMI2 TNRC6A RRN3 CCP110 TMC7 NTAN1 SCNN1B EARS2 NOMO1 MOSMO SOCS1 BFAR ARHGAP17 UQCRC2 TNP2 NDE1 THUMPD1 SHISA9

Column: pgen.1004229.s023.xls-Sheet1-Gene
Caption: linkage peaks were nominally associated (P< = 0.05; Figure S8; Tables S9, S10, S11, **S12**)  Result from rareFBAT burden test analysis of 249 genes under the 7q21 linkage peak. Exonic missense and eSNP variants were included in the test for each gene.(XLS)  Click here for additional data file
Genes (228): LRWD1 UFSP1 POP7 FBXO24 PPP1R3A TRIM56 SLC26A5 STEAP1 COPS6 ATXN7L1 TECPR1 CUX1 PEX1 MTERF1 WNT2 SAMD9 GTPBP10 SH2B2 ZKSCAN1 NAA38 BHLHA15 MET PPP1R35 ABCB4 CFAP69 BET1 ATP5MF PEG10 NAPEPLD STEAP4 AGFG2 TFEC MCM7 ZCWPW1 FEZF1 ZSCAN25 MUC12 PTPRZ1 SLC26A3 LMTK2 ING3 CYP3A43 SRPK2 SYPL1 TAS2R16 PON2 ELAPOR2 DLX5 SPAM1 ZSCAN21 AP4M1 PTCD1 CPED1 CPSF4 SLC25A13 PON3 GIGYF1 MYL10 CFTR ASNS TRAPPC14 COL26A1 POLR2J DLX6 TEX47 GPR22 SLC26A4 DOCK4 PDK4 BAIAP2L1 TFPI2 RINT1 TFR2 TMEM130 LAMTOR4 CLDN15 VGF CAV2 SAMD9L COG5 MUC3A SEMA3E AASS AZGP1 NPTX2 GJC3 NYAP1 BCAP29 SAP25 EPO LSMEM1 PRKAR2B ADAM22 PILRA IQUB EFCAB10 STAG3 HBP1 PON1 ZNF804B SLC12A9 ABCB1 CACNA2D1 NDUFA5 SDHAF3 LAMB1 PILRB PIK3CG FAM133B NRCAM DUS4L CDK14 LMOD2 ORAI2 CYP3A7 GNGT1 CCDC71L ZKSCAN5 FAM185A IFRD1 GPR85 SPDYE3 IMMP2L CADPS2 TES PRKRIP1 CYP3A5 PLOD3 ST7 DLD MOSPD3 AP1S1 DNAJB9 FBXL13 NAT16 ALKBH4 CLDN12 TMEM229A TSPAN12 CYP3A4 MUC17 IFT22 GRM3 SRI SLC13A1 DYNC1I1 GNG11 MBLAC1 RUNDC3B KPNA7 GPC2 FZD1 MDFIC TRRAP OR2AE1 LRCH4 ARPC1B FOXP2 ASB15 STEAP2 HEPACAM2 ACTL6B CDHR3 ZNF655 LRRD1 ZNHIT1 DBF4 TAC1 SPACDR GNB2 ZNF789 ASB4 COL1A2 SMURF1 KMT2E RNF148 PUS7 ZAN WASL WNT16 GAL3ST4 PNPLA8 PCLO ATP5MF-PTCD1 SAMTOR ASZ1 SPDYE2B GATAD1 LAMB4 SERPINE1 FIS1 CDK6 CAV1 ZNF277 PCOLCE TRIP6 PPP1R9A TSC22D4 CTTNBP2 MEPCE PVRIG RELN TRIM4 LRRN3 LHFPL3 EPHB4 CALCR SEMA3A PMPCB ORC5 SRRT SEMA3D ACHE CYP51A1 LRRC17 CROT KRIT1 ZNF3 TMEM168 DMTF1 HYAL4 CNPY4 CASD1 SGCE RBM48 ANKIB1 AKAP9 CBLL1

Column: pgen.1004229.s020.docx-0-Gene
Caption: genes under the five linkage peaks were nominally associated (P< = 0.05; Figure S8; **Tables S9**)  Genes within the five linkage regions with nominally significant burden test association (P<0.05). The table shows the peak region, Gene, number of exonic and regulatory SNPs included in the burden test and rareFBAT P-values for the Null of hypotheses of “No linkage, no association” and “linkage and no association”.(DOCX)  Click here for additional data file
Genes (39): SEMA3D MIMS1 IAH1 PPP1R9A SERPINE1 MTCL1 PON3 ZNHIT1 EPHB4 LAMA3 ITGB1BP1 RSL1D1 STEAP1 EFCAB10 TAS2R16 PILRA SNN RINT1 ABCC6 CLEC19A SRPK2 GIGYF1 BAIAP2L1 MIB1 LRRC17 KPNA7 TMC7 CEP192 SNRPD1 ASAP2 COL26A1 ZAN DLX5 DLX6 KMT2E SPACDR SCNN1B TECPR1 PTPRM

Column: pgen.1004229.s022.xls-Sheet1-Gene
Caption: five linkage peaks were nominally associated (P< = 0.05; Figure S8; Tables S9, S10, **S11**)  Result from rareFBAT burden test analysis of 83 genes under the 4p16.3 linkage peak. Exonic missense and eSNP variants were included in the test for each gene.(XLS)  Click here for additional data file
Genes (70): MRFAP1 ADD1 LRPAP1 PSAPL1 TMEM129 TMEM128 SLC49A3 TNIP2 BLOC1S4 SPON2 PPP2R2C EVC STK32B MRFAP1L1 CFAP184 TMEM175 FAM53A ADRA2C MXD4 WFS1 DOK7 NSD2 RNF4 EVC2 LYAR PIGG ZBTB49 ATP5ME MSANTD1 NELFA GAK PDE6B SLC26A1 POLN PCGF3 SLBP TADA2B ZNF718 NOP14 CYTL1 FAM193A ZFYVE28 RGS12 MAN2B2 GRPEL1 HAUS3 LETM1 KIAA0232 RNF212 GRK4 FGFRL1 SORCS2 CRMP1 HTT TACC3 SH3BP2 TBC1D14 UVSSA DGKQ HGFAC JAKMIP1 S100P FGFR3 STX18 SLC75A1 NSG1 OTOP1 ASPNAT CPLX1 MSX1

Column: pgen.1004229.s016.xls-Sheet2-Gene
Caption: and ITIH3 genes, located within or surrounding significant genome-wide association hits for bipolar disorder (**Table S5**)  Exonic missense variants in genome-wide significant BP association hits in the ANK3, ODZ4 and NEK4-ITIH1-ITIH3-ITIH4 region as well as 24 genes reported in two recent whole-exome sequencing studies.(XLS)  Click here for additional data file
Genes (6): TENM2 ITIH1 TENM4 ANK3 ZPR1 JMJD1C

Column: pgen.1004229.s012.xlsx-Sheet2-Gene
Caption: of nucleotide-level evolutionary conservation using Genomic Evolutionary Rate Profiling (GERP) conservation scores ([31]; see **Table S1**)  Top 50 most conserved rare exonic variants by GERP conservation score.(XLSX)  Click here for additional data file
Genes (49): VPS13D APC ZC3H13 KLHL31 LRGUK MACF1 PIEZO2 EPHB1 SSH2 BNC2 HAPSTR1 IPO5 FLRT3 EEF2K DGKG KCNH7 FAM169A BRD10 BIRC2 GTF3C2 NCEH1 TECTB ELAPOR2 UCP2 XIRP2 PTPRT TTN BTBD3 PPP2R5C MKKS TRIT1 SLC30A5 ZFPM2 KPNA3 SPG11 SEC22B ELF5 ALKBH1 RTTN LAMA4 DHX33 COA7 CDK15 OR3A1 CDH20 WDR87 ATAD5 SMARCAL1 GPX2

Column: pgen.1004229.s013.xlsx-Sheet2-Gene
Caption: missense SNPs enriched among this Amish pedigree and rare in the general population (see **Table S2**)  514 Amish-specific putative damaging exonic missense variants. Exonic missense variants, identified in 50 subjects with WGS, were filtered by <2% allele frequency in 1000 Genomes, EVS and 54 HapMap WGS. Functional impact was assessed by consensus of Polyphen2 and SIFT.(XLSX)  Click here for additional data file
Genes (461): CARMIL3 DNAH8 PLXNA2 STPG4 SHROOM3 TMEM255B KIF26A DHRS11 KRT40 MFHAS1 FGFRL1 MMP12 MYO18A FAIM SAMD9L SREBF1 CPNE7 ZC3H3 P3H3 TSEN54 CSGALNACT1 PGLYRP1 SLC27A5 KRT34 PIEZO2 KDM1B TPSG1 SHROOM2 PKD1L2 MTHFD1L DGKG ADGRA2 ME1 ZNF280D NAPRT OR6N1 PGR RNF186 NDRG1 TGM7 ARHGEF7 CCDC18 BAAT UFSP1 RAB3GAP1 PDE11A FDFT1 TENM2 CATSPERB MUC4 NDUFA9 ZIM2 OGDHL ACSM2A CCDC39 GUCA1A ZNF610 MASP2 MRPS27 HAGH KIAA1210 C1orf50 EXPH5 RIPOR1 DOCK3 PCDHGC3 WDR17 ADAM18 ZNF717 MATN2 DNASE2B ASB3 OPRK1 RPAP1 ENPEP DNAH11 LONP1 ZDHHC4 GATB PPP1R9B LTAP1 WDCP LTBP1 WDR1 BUD13 SLCO3A1 CLPTM1L PRTG ZDHHC16 RPL6 CARD9 ANKS4B MACF1 NTF4 ST6GAL2 AQP8 PPRC1 RIOK2 TTN CLDN3 CIDEA CDC42BPG SGK1 KIF16B HEATR9 TREML4 SUMF2 NT5DC2 TPGS1 UNC45B ZNF528 CDX4 FCSK PUS7L ACSM1 MYH1 CEP162 VN1R2 DPP6 DCST1 ADAMTS14 RFX2 PCDHGB6 NBAS ZXDC RIPOR3 DYSF CDK5 ARHGEF11 PRAG1 TCEANC CELSR2 NKD2 MTMR11 NAT1 NAA38 MYOF DPH6 SETBP1 TAS1R3 FBXL6 CDK15 SERTAD4 FMO3 NUBPL CCDC93 FARP2 ADAMTSL5 KIRREL1 DYNC2I2 KPNA2 IGSF10 GPR152 GALNT8 TSACC MGA HPSE2 MYO5C ITGB5 TSGA10IP SLC2A7 SLC25A18 DNAH10 DHX33 IPO5 ADAM7 PILRA DHRS4L2 GAS2L1 ANXA11 DUOX2 TMCO2 XIRP2 ROS1 OR8D1 MYT1 ABCA7 TAFA5 WDR36 JMJD7-PLA2G4B MROH9 DEUP1 PYGL RPS6KA5 ADAMTS12 ZNF318 DPH1 INSL6 ACOT11 SDSL COL11A1 ZNF17 CFHR2 TERF2IP OR52A1 FASTKD1 TSPO2 UBE2W ZAN STAP2 BHLHA9 EDC4 DNAH17 GALNT11 RAG2 XAF1 SLCO1B3-SLCO1B7 EPB41L5 ALPK2 MATN3 APOB FCN2 STAT6 CPXM1 SEMA3B ZNF500 XKR9 MED12L ZNF442 IGHMBP2 MASTL TMEM43 WDSUB1 EXOG NCAPD3 CNOT3 EDA2R CDC27 MACROH2A1 TRIM69 ALDH1L1 OR5AS1 TRIM68 FREM2 IFIH1 KCNH7 TNS3 DSC3 TRAF3 NEU3 MAN2B2 LMAN1L SHANK2 ERBB4 MTBP R3HDM4 TJAP1 DCHS2 PGM1 BCL9 SPECC1L HGFAC RTN4RL1 ZNF550 YBX3 RUSC1 PRIMPOL ADAMDEC1 GJA8 SWSAP1 VPS13C CLEC16A COL5A1 PARP11 PLGRKT NTN3 KANK1 PCSK2 SLC15A5 PARP4 ACE WDR87 NUP205 MYO1C PKD1 CMKLR2 H1-2 RFX7 ZC3H6 ABCG8 NCEH1 PPP1R9A ALDH9A1 ZNF416 ACTRT1 INSYN2B COASY ANXA9 ARHGAP11A PRRC2A TDRD9 ZNF469 VWDE SLC1A7 TAS2R5 IRF2BP1 LRRIQ1 LIG1 NUP93 REV3L SLC9A8 SLC39A1 HSPB1 OR1N1 ZIM3 OR51B5 OSCAR MICAL1 DNAH12 DYNC2LI1 MSR1 LAMB1 PLEKHA4 TPST2 KRT83 LRGUK PRKAG3 ZNF563 IRAK4 CFAP58 NME5 TGM4 UGT1A1 KRT13 ATAD3C DNAAF4 MSH4 ALDH4A1 SFXN1 SLC5A4 COQ2 OR4X2 HYDIN ATG9B PPFIBP2 TBC1D9B MFGE8 CCDC97 GNB1L LPA PLK4 KLC3 LGALS14 FBXL20 ADCY6 YTHDC2 GPA33 BRD10 HMOX1 TNNI1 TEX19 MTRR HEPACAM2 RXFP2 GLI4 NPHP4 GBGT1 UTP20 ABCC11 ZFHX4 ATP1A4 N4BP3 ABCA8 TMEM222 SCAPER RAB21 GPR142 MAP3K1 PDE4DIP VCL CSF3 OR3A1 RGS22 PIK3C2G SLC4A4 SLC30A5 APC2 TUB P2RX5 KMT2C UNC93A ARR3 PTPRO C10orf120 DRAXIN C1orf185 QSOX2 ZFHX3 VASH1 SIDT1 MMP20 GLI2 MRTFB HHIPL1 GRID2IP PRDM9 NXPE1 GPR179 TEKT5 SVEP1 AGBL1 DNASE1L2 ABCB6 WASHC5 OR52B2 IL38 LRCH1 ZNF732 SLX4 HAPLN3 MUC16 AFAP1L2 DSG3 DNAH6 HTRA3 PALM3 SELENOH CD180 IFT81 CATSPERT TF LMCD1 SCN9A PALB2 CCDC17 NME8 MKKS BIRC2 GLOD4 RIN3 LRRC40 FABP9 HAPSTR1 HAVCR1 PTPRT TIRAP ZNF77 KCNG4 STARD3 FRAS1 SPG11 VEPH1 MAGEE2 TBC1D5 ZNF44 AKAP11 TAS2R19 ADRA1A CR1L SIGLEC1 CPED1 CCDC116 SDCBP2 GAREM2 TBX20 SEL1L3 WRN OR2Y1 APOA2 FZD9 ZFAND6

Column: pgen.1004229.s021.xls-Sheet1-Gene
Caption: the five linkage peaks were nominally associated (P< = 0.05; Figure S8; Tables S9, **S10**)  Result from rareFBAT burden test analysis of 47 genes under the 2p25 linkage peak. Exonic missense and eSNP variants were included in the test for each gene.(XLS)  Click here for additional data file
Genes (39): GREB1 CPSF3 MYT1L KIDINS220 ALKAL2 TRAPPC12 SH3YL1 HPCAL1 COLEC11 ID2 ADI1 CMPK2 ODC1 TPO ATP6V1C2 RRM2 ADAM17 GRHL1 ASAP2 NTSR2 EIPR1 PDIA6 CYS1 IAH1 ROCK2 TAF1B KCNF1 ALLC RSAD2 TMEM18 SOX11 MBOAT2 NOL10 ITGB1BP1 SLC66A3 SNTG2 RNASEH1 RNF144A KLF11
